Paper: PMC3189140
Gene lists read by software from the paper's tables and supplementary files (Rummagene). Names were converted to human gene symbols, whatever the organism studied; row order is not kept.

Column: 1471-2334-11-241-S3.XLS-AcuteVsConva-Additional_file_3_Most_differentially_expressed_genes_during_acute_vs_convalescent_phase_of_typhoid_fever
Caption: associated, MUC20 that were down-regulated but up-regulated in the convalescence phase (Figure 2)(Additional file **3**)  Additional file 3Most differentially expressed genes during acute vs. convalescent phase of typhoid fever. Log fold change and P value of top 100 up- and down- regulated genes during acute vs. convalescent phase of typhoid fever  Click here for file
Genes (88): ABCA7, ABCC5, ABCD4, ARHGEF4, ATP2B4, BTNL8, C11orf21, CBX7, CD247, CENATAC, CHKB, CHRNA4, CRY2, CXorf65, DDX42, DHX58, DOK1, DYNC1H1, ENGASE, ENO3, ENTPD6, ERAP2, FAM156A, FAM209A, FASTKD1, FRMD8, GARRE1, GGT6, GPR183, HBA1, HBA2, HBB, HMBOX1, IFFO1, IL11RA, IL7R, IQCN, ITPR3, JMJD7-PLA2G4B, KLF12, KLK3, KRABD3, LAMP3, MAU2, MEI1, MLXIPL, MUC20, MX1, MX2, MYBL1, MYH14, NACC1, NAXD, NFIX, PARP10, PGGHG, PLXND1, PNMA3, POLG2, RALGAPB, RBM6, RPL10, RRP1, SDR39U1, SEC31B, SHLD2, SLC26A11, SMR3A, SNRNP200, SP5, SPEG, SPIB, SRSF2, SRSF5, SZT2, TBC1D2B, TCF7, TMEM158, TMEM259, TNFRSF10B, TNFRSF25, TRIM56, USF3, WDR6, WDR91, ZNF234, ZNF7, ZNF862

Column: 1471-2334-11-241-S1.XLS-STyphivsOthers-Additional_file_1_Most_differentially_expressed_genes_for_typhoid_fever_vs_other_bacteremic_infections
Caption: < 0.05, fold change > 2.5 between S. Typhi-infected children and other bacteremia (Figure **1**)  Additional file 1Most differentially expressed genes for typhoid fever vs. other bacteremic infections. Log fold change and P value of top 96 S. Typhi infection-specific genes  Click here for file
Genes (91): ACSS1, ADAM28, AIRE, ANKRD23, AR, ARHGEF40, BAG2, BFSP1, BMP8B, C1orf21, CD14, CD163, CD177, CDK2, CEBPE, CKB, COL6A3, COLQ, CXCR1, DNAJC7, DRD4, ETV7, EXOC2, FAM117B, FAR1, FBXL17, FOLR3, FUT6, GBP5, GGA1, GNAI2, GPR84, GUCD1, HCK, HK3, HP, HPR, IDO1, IGF1, IL4, IQSEC2, ITPK1, KLRC1, KLRD1, LCN2, LEF1, LRG1, LTF, MARCO, MCOLN2, MDFIC, MICB, MPO, MT3, MTMR14, MTURN, MYPOP, NCF4, ORM1, ORM2, PAGE2B, PGD, PIP5K1C, PPP2R2B, PRKACB, PRKCA, PSAP, PTAFR, PYHIN1, RETN, RFX2, RORA, RRAS2, RSU1, S100P, SLC12A7, SLC6A19, SMDT1, SMR3A, SUPT16H, TM7SF2, TMEM237, TNFRSF8, TNFSF9, TP53I3, VCAN, VHL, YWHAG, ZNF37A, ZNF467, ZYX

Column: 1471-2334-11-241-S1.XLS-Sheet1-Gene_symbol
Genes (95): ACSS1, ADAM28, AIRE, ANKRD23, AR, ARHGEF40, BAG2, BFSP1, BMP8B, C1orf21, CD14, CD163, CD177, CDK2, CEBPE, CKB, COL6A3, COLQ, CXCR1, DNAJC7, DRD4, EFNB3, ETV7, EXOC2, FAM117B, FAR1, FBXL17, FLCN, FOLR3, FUT6, GBP5, GGA1, GNAI2, GPR84, GUCD1, HCK, HK3, HP, HPR, IDO1, IGF1, IL4, IQSEC2, ITPK1, KLRC1, KLRD1, KLRF1, LCN2, LEF1, LRG1, LTF, MARCO, MCOLN2, MDFIC, MICB, MPO, MT3, MTMR14, MTURN, MYPOP, NCF4, ORM1, ORM2, PAGE2B, PGD, PIP5K1C, PPP2R2B, PRKACB, PRKCA, PSAP, PTAFR, PYHIN1, RAVER1, RETN, RFX2, RORA, RRAS2, RSU1, S100P, SLC12A7, SLC6A19, SMDT1, SMR3A, SUPT16H, TM7SF2, TMEM237, TNFRSF8, TNFSF9, TP53I3, VCAN, VHL, YWHAG, ZNF37A, ZNF467, ZYX
